Paper: PMC5059857
Source: Rummagene, which extracts columns of genes from supplementary tables. Genes are given as human symbols even where the study used another organism, and not in the table's order.

Column: cddis2016253x4.xls-mRNA-Unnamed_1
Caption: Click here for additional data file
Genes (1036): AAK1, ABCB8, ABCC5, ABHD16B, ABI3BP, ABL2, ABRACL, ACACB, ACAP1, ACBD7, ACP7, ACR, ACRV1, ACSL5, ACY3, ADAM28, ADAM33, ADAM7, ADARB2, ADCY2, ADCY5, ADD2, ADTRP, AGAP2, AK2, AKAP9, AKR1C1, AKT2, ALDH7A1, ALDH8A1, ALKBH7, AMER1, AMH, ANGPTL1, ANGPTL6, ANK3, ANKDD1A, ANKRD1, ANKRD18B, ANKRD36B, ANKRD7, ANP32A, AP4B1, APBB1IP, APLP2, APOA1, APOC1, APOL5, AQR, ARFGEF3, ARGLU1, ARHGAP35, ARHGDIG, ARHGEF12, ARHGEF33, ARHGEF38, ARHGEF7, ARL17A, ARL17B, ARL4D, ARMC8, ARPC5, ARSD, ART1, ASPSCR1, ASTN1, ATF1, ATG2B, ATG4C, ATP10B, ATP1A1, ATP6V0D1, ATRX, B3GALT5, B3GNT8, BAALC, BAG4, BAIAP2, BANK1, BATF2, BATF3, BBLN, BBS5, BCAT1, BCL2, BCOR, BEAN1, BEX1, BGLAP, BHMT, BLOC1S6, BMS1, BRD3, BRI3, BRWD1, BST2, BTBD7, BTF3L4, C11orf65, C11orf96, C12orf71, C16orf82, C17orf107, C19orf67, C1orf21, C2CD3, C5orf63, C8orf44-SGK3, CA5B, CA9, CABP4, CACNA1B, CACNA1S, CADPS, CALCA, CALML6, CAMSAP1, CAPN7, CAPNS2, CAPRIN1, CAPZB, CARMIL2, CBARP, CBFA2T2, CCDC102B, CCDC144A, CCDC149, CCDC158, CCDC184, CCDC57, CCDC9, CCN1, CCN2, CCNDBP1, CCNJL, CCNL2, CCR10, CCT3, CD27, CD34, CD3G, CD70, CD99L2, CDH4, CDHR5, CDK12, CDX2, CEACAM1, CELF6, CENATAC, CEND1, CENPN, CEP68, CEP95, CERT1, CFAP141, CFAP20DC, CFAP300, CFAP36, CFAP44, CFAP57, CFHR4, CFLAR, CHAT, CHCT1, CHD2, CHD7, CHRD, CHRNA4, CHTF8, CHTOP, CIMAP1B, CIMAP2, CIMIP2A, CIMIP2C, CLASP2, CLCA1, CLCC1, CLDN17, CLDN3, CLEC4C, CLMN, CLSTN2, CLTC, CMA1, CNKSR2, CNOT2, CNTNAP3B, COL19A1, COL23A1, COL24A1, COPA, COQ4, COX20, CPEB4, CPLANE2, CREB3L4, CRTC1, CRY1, CRYM, CSN2, CSNK2A2, CSRNP3, CST1, CT45A5, CTIF, CTNND2, CTPS2, CUL3, CUL5, CXCR2, CYP1A2, CYP27C1, CYP2B6, CYP2D6, CYP2F1, CYTL1, DCAF5, DCANP1, DCLK1, DCLK3, DCPS, DCTN5, DDAH1, DDAH2, DDI2, DEFB104B, DEFB121, DENND11, DENND4A, DENND4C, DERL3, DGKG, DICER1, DIDO1, DISC1, DLC1, DNAJC3, DNMT3A, DNMT3B, DOC2B, DOK5, DRAXIN, DRC12, DSCAM, DUOXA1, DUSP10, E2F3, EBF1, EED, EFCAB11, EFCAB5, EFHC2, EID3, EIF5, ENDOV, ENGASE, ENOX1, EPB41L5, EPHB1, EPHB2, ERG28, ERLIN2, ERVFRD-1, ERVMER34-1, ESAM, ESPNL, ESYT3, EVC2, EVI2B, EXOC3L1, EXOC7, EYA1, EYS, F8, FAM111A, FAM178B, FAM181B, FAM185A, FAM20A, FAM234A, FAM25C, FAM78B, FAM90A1, FARP1, FAXC, FBRSL1, FBXL13, FBXL7, FBXO24, FBXO43, FCER1G, FCGR2A, FCRL1, FERMT2, FGD5, FGF11, FGF22, FGF23, FGF4, FGF5, FGF7, FGFR2, FHL2, FITM1, FKBP11, FLCN, FOLR2, FOXQ1, FPR1, FRA10AC1, FRAS1, FRG2C, FRMPD2, FST, FSTL4, FTMT, FUNDC2, FXYD4, FZD10, G0S2, GABRQ, GAP43, GARIN1B, GARIN5B, GCGR, GFM1, GGA1, GIPC3, GIT2, GJA9, GJC2, GJD3, GJD4, GLCCI1, GLIPR1L2, GLIS2, GLYATL3, GNAI3, GNAS, GNPTAB, GOLGA6A, GON4L, GON7, GPAT2, GPER1, GPM6A, GPR21, GPR26, GPR50, GPR82, GPRASP1, GPX6, GREB1L, GRHL1, GRHL3, GRIK2, GRM7, GSG1, GSTT1, GTF2I, GULP1, H2AB3, H2BC26, H2BW2, HAAO, HABP2, HAPLN4, HAVCR1, HBB, HBS1L, HDC, HECTD2, HGD, HIC1, HIPK1, HIRIP3, HKDC1, HNRNPA2B1, HPR, HSBP1, HSD17B7, HTN1, HUS1B, HYDIN, IDS, IFNA2, IFT57, IGF1, IGFBP4, IKBKB, IL15RA, IL17RD, IL18BP, IL18R1, IL1R1, IL1RAP, IL27RA, IL6R, IL7R, INSM1, INVS, IPO9, IQCF1, IQCF2, IQCF5, IQGAP1, IRAG2, ITCH, ITGAX, ITGB1BP1, ITGB4, ITLN1, JAK3, JAKMIP2, JAKMIP3, JCHAIN, JOSD1, KANK3, KASH5, KCND1, KCNK1, KDM2B, KDM5A, KHDC4, KIAA0825, KIF16B, KIR2DS4, KLF15, KLF6, KLHL35, KLHL4, KLK1, KLK4, KLLN, KMT2A, KMT2C, KRT36, KRT4, KRT74, KRTAP1-3, KRTAP10-4, KRTAP12-4, KRTAP4-2, KRTAP5-4, KRTAP5-7, KRTAP5-9, KRTAP6-2, KRTAP9-4, L3MBTL1, LAMA2, LAMA4, LCE3C, LCNL1, LDHAL6A, LEAP2, LEPR, LEPROT, LEPROTL1, LGALS1, LHFPL4, LILRA3, LIN28A, LMOD1, LMX1A, LONRF2, LRATD1, LRCH3, LRG1, LRP2, LRRC25, LRRC37A2, LRRC37A3, LRRFIP1, LRRTM1, LSM14A, LTO1, LUC7L3, LUZP1, LYNX1, LZTS2, MACROD2, MAGEB1, MAGEB17, MAOB, MAP3K20, MAPK15, MAPK8, MARK1, MAS1L, MATK, MATN3, MAVS, MC5R, MCF2L, MCHR1, MCOLN3, MCTS1, MDFIC, MDH1B, MDM2, MDM4, MED12L, MED14, MED18, MEDAG, METTL21A, MFAP3L, MGA, MGAM, MGAT3, MID1, MIOX, MLLT10, MMAB, MNMIP1, MOGAT2, MON2, MORN1, MORN2, MORN3, MOSMO, MOSPD1, MOV10L1, MPRIP, MPZ, MRTFB, MS4A6A, MSANTD3, MSC, MSMP, MSS51, MT-ATP6, MT-ATP8, MT-CO2, MT-CO3, MT-CYB, MT-ND2, MT-ND4, MT-ND4L, MT-ND5, MTHFD2L, MTMR7, MXRA8, MYF5, MYH14, MYH3, MYO19, MYO3A, NAA15, NAIP, NAMPT, NAP1L4, NBEA, NBEAL1, NBPF15, NBPF6, NCAM1, NCAN, NCF1, NCKAP1L, NCR2, NDST4, NEMP2, NHERF1, NIPA1, NLK, NME9, NMS, NMT2, NMUR2, NOM1, NOS1, NOS1AP, NOSIP, NPEPPS, NPL, NPSR1, NR1D2, NR2C2, NR3C1, NR4A3, NR5A2, NRG2, NRL, NSD2, NTSR1, NUP160, NUTM2D, NXPE3, NYAP1, OAS2, OAZ3, ODAD1, OGA, OGT, OLFM1, OOSP1, OPN1MW, OR10A5, OR1L6, OR2A5, OR2B6, OR2C3, OR2T4, OR2T5, OR2Y1, OR4X1, OR51B5, OR51I2, OR51M1, OR5A1, OR5B21, OR7G3, OR8H3, OR9H1, OR9Q1, ORM2, OSM, OTUD3, OTUD4, OTULIN, OTULINL, OXCT2, P2RX6, P2RY4, PABPC1L, PADI2, PAFAH1B3, PAFAH2, PAG1, PAIP2B, PALS1, PARP1, PATE2, PATJ, PAX2, PAX9, PBX1, PCBP3, PCDH11X, PCDH8, PCDHA13, PCDHA9, PCDHAC2, PCDHB1, PCDHGA5, PCDHGB6, PCGF3, PCID2, PCMTD2, PDCD6, PDE2A, PDE4DIP, PDHA1, PDXK, PDZD7, PECAM1, PHACTR4, PHF20L1, PHLDB3, PHOX2B, PI4KA, PIGL, PIH1D1, PIKFYVE, PIP4K2A, PKD1, PKD1L2, PLA2G2F, PLA2G7, PLAU, PLEKHA5, PLEKHF2, PLEKHG7, PLET1, PLK3, PLXNA3, PMP22, PMVK, POFUT1, POLG2, POLH, POLR2F, POU6F2, PPP1R12B, PPP1R1A, PPP1R27, PPP1R9A, PRDM13, PRDM2, PRDM5, PRDX4, PREX1, PREX2, PRKAA1, PRKAR2A, PRR7, PRRX2, PRSS3, PRSS35, PRTFDC1, PSG8, PSMB7, PSMD10, PSORS1C1, PTCD3, PTPN14, PTPRE, PTPRN, PTPRS, PURB, PVRIG, QRFPR, QTMAN, R3HCC1L, RAB14, RAB22A, RAB28, RABGAP1L, RALGPS1, RAMP3, RAP1GDS1, RAPGEF5, RAPGEF6, RASGEF1C, RAX2, RBM10, RBM14, RBM39, RBM4, RBM44, RBM45, RBMS1, RBP4, RC3H1, RDM1, RECQL5, RETN, RFX7, RFX8, RHBDD1, RHOD, RHOH, RIGI, RIN1, RLBP1, RMND5A, RNF103, RNF212, RNF213, ROMO1, RPS17, RPS6KA5, RPS9, RSKR, RSPH14, RSPH4A, RSRP1, RTN3, RTN4R, RTN4RL1, RUFY2, S100A1, S100A5, SAPCD1, SARDH, SAT1, SAXO6, SCAI, SCARA5, SCIMP, SCN4B, SEC13, SEC14L3, SEC16B, SEC62, SERPINB11, SETBP1, SETD4, SF1, SFMBT2, SFTPB, SFXN2, SGIP1, SGSM2, SH3BP4, SH3RF2, SH3TC1, SHISA3, SHROOM3, SHROOM4, SIGLEC6, SIRPB1, SIRPD, SKOR2, SLA, SLC12A8, SLC17A3, SLC17A4, SLC18A3, SLC22A15, SLC22A16, SLC22A24, SLC22A8, SLC22A9, SLC24A5, SLC25A16, SLC25A2, SLC25A27, SLC25A48, SLC25A53, SLC30A7, SLC35A4, SLC35E4, SLC35G5, SLC36A1, SLC49A3, SLC4A7, SLC60A2, SLC6A13, SLC9A4, SLF2, SLITRK4, SLMAP, SLTM, SMG1, SMIM23, SNAPC3, SNRNP35, SNRPD3, SNX29, SOCS6, SOHLH2, SORCS2, SORL1, SOX30, SP2, SPATA13, SPATA21, SPATA7, SPDYE3, SPDYE5, SPEG, SPG7, SPHKAP, SPICE1, SPINK5, SPN, SPTBN1, SRCIN1, SRRM2, SSTR4, ST6GALNAC5, ST8SIA3, STAC2, STAG2, STXBP5L, SULT1C2, SULT2A1, SUN1, SUPT3H, SWSAP1, SYNE1, SYNGR2, SYNJ1, SYP, SYPL2, SYT17, TAF1B, TARDBP, TAS1R1, TAS2R10, TAS2R4, TAS2R5, TAS2R9, TBC1D10B, TBC1D22A, TBCB, TBCD, TBL1Y, TCAF2, TCEAL2, TCF24, TCN1, TECPR2, TERF1, TFEC, TFPI, THNSL2, TIAL1, TIMD4, TIMM10B, TIMM8B, TJP3, TLE1, TLE4, TLR5, TLR6, TM4SF4, TMBIM4, TMCC1, TMEM100, TMEM120B, TMEM174, TMEM179, TMEM200C, TMEM229B, TMEM240, TMEM242, TMEM25, TMEM253, TMEM35A, TMEM42, TMPPE, TMPRSS12, TMPRSS15, TNFRSF14, TNFSF12, TNR, TP53TG3, TPM4, TPPP, TPRG1, TPRX1, TRANK1, TRAPPC3, TREM1, TRIM34, TRIM37, TRIM46, TRIM61, TRIM9, TRIP12, TRIQK, TRMT44, TRPC3, TRPM2, TRPM4, TRPV1, TRUB1, TSBP1, TSC1, TSEN2, TSKS, TSPOAP1, TSSK1B, TSTD2, TTC9C, TTLL5, TTPAL, TTYH2, TUBE1, TUT4, TYW1, UBE2S, UBR2, UHMK1, UHRF2, UNC5C, UNC93B1, USP17L2, USP29, USP31, USP42, USP45, USP7, USP9X, UVSSA, UXT, VNN2, VPS13B, VPS35L, VPS37A, VRTN, VSTM4, VSX1, VTCN1, VWA3A, WASHC2C, WDR27, WDR33, WDR38, WDR74, WLS, WNT7B, WTAP, XIRP1, XKR4, XRRA1, YWHAE, ZBED6, ZBTB25, ZBTB26, ZC3H11A, ZC3H11D, ZC3HAV1L, ZCCHC10, ZDHHC23, ZDHHC7, ZFP36L1, ZFP64, ZG16B, ZMYM2, ZMYM5, ZMYM6, ZNF154, ZNF157, ZNF182, ZNF236, ZNF276, ZNF396, ZNF44, ZNF510, ZNF530, ZNF572, ZNF577, ZNF585A, ZNF614, ZNF655, ZNF669, ZNF670, ZNF683, ZNF692, ZNF697, ZNF7, ZNF700, ZNF777, ZNF789, ZNF80, ZNF91, ZNG1E, ZSCAN12, ZSCAN23, ZSCAN31, ZSCAN5B
